Paper: PMC12460110
Gene lists read by software from the paper's tables and supplementary files (Rummagene). Names were converted to human gene symbols, whatever the organism studied; row order is not kept.

Column: Table2.xlsx-Sheet1-Supplementary_Table_S2_Information_of_the_three_machine_learning_algorithms
Genes (23): ABCG2, ALPL, AR, AURKA, AURKB, CCNA2, CDC25B, CDC25C, CHEK1, CLK1, EGFR, MMP13, MMP3, PARP1, PDGFRB, PKIA, PLK1, PLK4, QPCT, RIPK2, SPHK1, SRC, TYMS

Column: Table2.xlsx-Sheet1-Unnamed_1
Genes (13): ABCG2, ANG, AURKA, CDC25C, CLK1, KIF11, MMP13, NR3C2, PARP1, PDGFRB, PLK1, RIPK2, SRC

Column: Table2.xlsx-Sheet1-Unnamed_2
Genes (10): ANG, AURKA, AURKB, CCNA2, CDC25C, CHEK1, NR3C2, PKIA, PLK1, SRC

Column: Table2.xlsx-Sheet1-Unnamed_3
Genes (10): ABCG2, AURKA, CDC25C, CLK1, MMP13, PARP1, PDGFRB, PLK1, RIPK2, SRC

Column: Table2.xlsx-Sheet1-Unnamed_4
Genes (6): ANG, AURKA, CDC25C, NR3C2, PLK1, SRC

Column: Table2.xlsx-Sheet1-Unnamed_5
Genes (8): AURKA, AURKB, CCNA2, CDC25C, CHEK1, PKIA, PLK1, SRC

Column: Table1.xlsx-Table_S1-Supplementary_Table_S1_Information_of_the_AG_targets_Differentially_expressed_genes_Module_genes_in_WGCNA_and_the_key_targets
Genes (174): ABCG2, ABL1, ADAM17, ADH1B, ADORA2A, ADORA2B, AGPAT2, AKR1B1, AKR1C1, AKR1C3, AKT1, ALB, ALOX12, ALOX15, ALOX5, ALPL, AMD1, ANG, ANXA5, APP, AR, AURKA, AURKB, BACE1, BACE2, BAD, BCAT2, BCHE, BMP7, BRAF, CA1, CA12, CA2, CASP3, CASP7, CCNA2, CCNB3, CCND3, CDC25B, CDC25C, CDK2, CDK4, CDK5R1, CDK6, CFB, CFD, CHEK1, CLK1, CLK3, CLPP, CSF1R, CSNK1A1, CTSB, CTSS, CYP19A1, DNM1, DYRK1A, DYRK1B, DYRK2, EGFR, EPHB4, ERN1, ESR1, ESR2, ESRRG, F2, FABP4, FAP, FLT1, FNTA, GBA1, GC, GRM1, GSK3B, GSR, GSTP1, HCK, HSD11B1, HSD17B1, HSD17B2, HSP90AA1, HSPA8, HTR1A, HTR6, HTT, JAK2, KDR, KIF11, LCK, LNPEP, LYN, LYPLA1, LYPLA2, MAOA, MAOB, MAP2K1, MAPK1, MAPK10, MAPK14, MAPK8, MAPKAPK2, METAP2, MIF, MMP13, MMP14, MMP3, MMP8, MTAP, MTOR, NOS3, NOX4, NQO1, NQO2, NR1H2, NR3C2, PAH, PARP1, PDE4B, PDE4D, PDGFRB, PDK1, PDPK1, PGR, PIK3CA, PIK3CB, PIK3CD, PIK3CG, PIM1, PIM2, PIM3, PITRM1, PKIA, PLK1, PLK4, PNP, PNPO, PPARG, PPIA, PRKDC, PTGES, PTGFR, PTK2B, QPCT, RAC1, RAF1, REN, RET, RIPK2, RORA, RORC, RPS6KA3, RTN4R, RXRA, SHBG, SLC6A2, SLC6A3, SMARCA2, SORD, SPHK1, SRC, SULT2A1, SYK, TBK1, TBXA2R, TGFBR1, TNKS, TNKS2, TNNI3K, TREM1, TTR, TXK, TYMS, VCP, WEE1

Column: Table1.xlsx-Table_S1-Unnamed_3
Genes (28): ABCG2, ALPL, ANG, AR, AURKA, AURKB, CCNA2, CDC25B, CDC25C, CDK5R1, CHEK1, CLK1, EGFR, KIF11, MAOB, MMP13, MMP3, NR3C2, PARP1, PDGFRB, PKIA, PLK1, PLK4, QPCT, RIPK2, SPHK1, SRC, TYMS
